Paper: PMC4118784
Gene lists read by software from the paper's tables and supplementary files (Rummagene). Names were converted to human gene symbols, whatever the organism studied; row order is not kept.

Column: 1756-0500-7-465.nxml--Gene
Caption: Whole-exome sequencing generated an average of **2**  Filtered variationsDISP1FMN2OR2B11COL3A1PMS1DDR1PREPCSMD3OR8B3TUBA1ATERF2IPQRICH2ABCA7TPTEGGT1ABCD1
Genes (16): PMS1 OR8B3 TUBA1A TPTE CSMD3 QRICH2 ABCA7 COL3A1 FMN2 TERF2IP DDR1 GGT1 ABCD1 OR2B11 PREP DISP1
